Paper: PMC5797970
Gene lists read by software from the paper's tables and supplementary files (Rummagene). Names were converted to human gene symbols, whatever the organism studied; row order is not kept.

Column: EMBR-19-269-s007.xlsx-Fig_6A-FNCB4_Pur-Unnamed_7; EMBR-19-269-s007.xlsx-Fig_6A-FNCB4_Pur-Unnamed_12
Caption: Source Data for Figure 6  Click here for additional data file
Genes (6): GLI3 GNRH1 GAPDH PTCH1 WDR11 EMX1

Column: EMBR-19-269-s007.xlsx-Fig_6A-GN11_Pur-Unnamed_7; EMBR-19-269-s007.xlsx-Fig_6A-GN11_Pur-Unnamed_12
Caption: Source Data for Figure 6  Click here for additional data file
Genes (6): PTCH1 WDR11 EMX2 GNRH1 GAPDH GLI3
